Paper: PMC9352639
Gene lists read by software from the paper's tables and supplementary files (Rummagene). Names were converted to human gene symbols, whatever the organism studied; row order is not kept.

Column: 204_2022_3338_MOESM2_ESM.xlsx-S3_CYPs-Unnamed_1
Caption: Supplementary file2 (XLSX 1494 KB)
Genes (28): ABCB1 CYP1A2 SLC22A7 CYP3A7 SLCO2B1 SLC22A9 CYP2C9 CYP3A4 SLC10A1 CYP7A1 CYP2C18 CYP2B6 SLC51B CYP8B1 CYP2D6 CYP2C8 CYP2C19 ABCC2 ABCC1 SLC51A POR ABCB11 SLC47A1 CYP2E1 CYP3A5 ABCC3 ABCC6 SLCO1B1

Column: 204_2022_3338_MOESM2_ESM.xlsx-S3_CYPs-Unnamed_3
Caption: Supplementary file2 (XLSX 1494 KB)
Genes (29): CYP3A5 CYP2D6 CYP3A4 CYP3A7 ABCC1 SLC10A1 CYP2E1 CYP27A1 CYP2C18 CYP2C9 ABCC3 ABCB11 ABCB1 ABCC2 CYP8B1 POR SLC47A1 SLC22A9 CYP2B6 SLC22A7 CYP1A2 SLCO2B1 CYP2C8 SLCO1B1 ABCC6 SLC51B SLC51A CYP2C19 CYP7A1
